Gene lists read by software from the paper's tables and supplementary files (Rummagene). Names were converted to human gene symbols, whatever the organism studied; row order is not kept.

Genes (9): GPX1, GAPDH, CAT, SOD3, IL10, IL6, GPX2, SOD2, SOD1
Column: KGMI_A_2374608_SM1950.docx-0-Gene

Paper: PMC11229714
